Gene lists read by software from the paper's tables and supplementary files (Rummagene). Names were converted to human gene symbols, whatever the organism studied; row order is not kept.

Genes (27): PSMA3, PSME3, UBQLN1, PSMD14, PSMD2, PSMD8, PSMA1, PSMC1, PSMC6, PSMA4, PSMD7, PSMD6, VCP, TXNL1, PSMB6, PSMC2, USP14, PSMB2, UCHL5, RAD23B, PSMD11, PSMD13, PSMD1, PSMB5, PSMA5, PSMD12, PSMA7
Column: pcbi.1007162.s018.xlsx-Muscle_Human_Proteasome-Gene
Caption: changes during normal aging in both tissues are rather subtle but significant (Fig 3, **S7 Table**)  Significant conserved genes from human GTEx in proteostasis quality network for skeletal muscle and hippocampus.This table contains 6 sheets for each part of the protein quality network (macroautophagy, translation and proteasome complex) per tissue.(XLSX)  Click here for additional data file

Genes (79): AGO4, PARS2, EIF3M, DHPS, SRRT, MRPL10, IARS1, DENR, DARS1, EIF1, MRPS25, H3-3B, MTIF2, MRPL49, IARS2, MRPS22, GFM1, MRPL43, NCK1, EEF1G, MRPL1, MRPL46, MRPS2, RIDA, FARSB, SPOUT1, POLR2B, MRPS33, DPH2, CNOT6, MRPL22, RWDD1, TRMT10C, MRPL15, AARS1, MRPL11, SMAD3, ETF1, RARS1, LSM14B, DPH5, HBS1L, CNOT3, MRPL18, CNOT7, RPS11, GGT1, TARS1, MRPS18C, EEFSEC, MRPL17, MCTS1, RPS4X, ERAL1, RPL26L1, PELO, HARS2, RPL3, MRPS35, MRPS16, EIF3G, DICER1, NEURL1, EIF2AK4, EEF1A1, DDX1, NUP85, MRPS9, COPS5, EIF4A2, ACO1, MRPL19, MTOR, MRPL13, MRPL39, UPF3B, GSPT1, NARS1, QRSL1
Column: pcbi.1007162.s018.xlsx-Muscle_Human_Translation-Gene

Genes (40): RRAGB, VPS35, RHEB, PRKN, NPRL3, EXOC1, MFN1, RAB7A, ATG101, SCFD1, SRC, VCP, SNF8, VTA1, RRAGD, GABARAP, VPS37B, STAM2, ATG5, WIPI1, TOMM22, CDK5, RAB5A, PLAA, DYNLL2, ATP6V0E1, POLDIP2, ATG3, RAB3GAP2, CHMP6, HDAC6, VPS26B, MTOR, UBQLN1, TSG101, ATG4A, ATP6V1D, MTERF3, VPS25, SNX6
Column: pcbi.1007162.s018.xlsx-Muscle_Human_Macroautophagy-Gene

Genes (9): PSMD2, UCHL5, ECPAS, PSMD8, PSMA1, PSMB1, UBXN1, PSMA5, UBQLN1
Column: pcbi.1007162.s018.xlsx-Hippo_Human_Proteasome-Gene

Genes (82): SHMT1, RPS6, MRPS12, RACK1, EEF1A2, DICER1, AKT2, MRPL15, FTSJ1, TSFM, RPS15A, DNAJC1, RPS19, RAN, RPL34, NUP54, MRPL1, MTG1, RSL24D1, MRPS35, NEURL1, NCK2, RPS20, MTOR, NUP50, MTPN, MRPS7, GSPT2, EIF4A2, CNOT7, RPL18, MRPS22, RPS13, DENR, EIF3G, MAP2K1, DDX1, RPL11, CDKAL1, IARS1, SEPSECS, EIF2B4, RPLP1, NOLC1, TYMS, CASC3, TARS3, NUP210, FARSB, TRAP1, METAP1, RPL23, RPS27, RPS16, MRPL43, RPS11, UPF1, MRPL49, DROSHA, SEH1L, RPL13, MCTS1, H3-3A, RPS12, SRRT, TIA1, EARS2, EIF4E, MRPS33, DPH2, RPS3, NHP2, NUP214, UQCC1, NOA1, GGT1, EIF5B, METTL17, MRPS18C, RPS8, SPOUT1, EEF2
Column: pcbi.1007162.s018.xlsx-Hippo_Human_Translation-Gene

Genes (35): SCFD1, UCHL1, CLN3, RALB, CHMP3, ATP6V1H, IFT88, CDK5, FEZ1, NPC1, VDAC1, USP30, CHMP4B, PRKAA2, GABARAP, BECN1, ATP6V1D, TOMM22, VPS13C, HDAC6, PGAM5, PLAA, ATP6V1A, MTOR, VTA1, SNX6, TOMM20, RRAGB, SPTLC2, ATP6V0E1, PIP4K2A, PRKN, VPS26B, EXOC7, UBQLN1
Column: pcbi.1007162.s018.xlsx-Hippo_Human_Macroautophagy-Gene

Genes (1949): RIDA, CLSTN2, B4GALT4, GTF2E2, HDLBP, COA7, MTMR9, KCNK3, GLB1, MRPL23, PIGT, PIN1, GALNT11, PECR, KPNA4, LAMA3, CDC37, YEATS4, CTDNEP1, NAA15, VAV1, SERP1, C15orf40, RPS13, SLC3A2, SUMO3, GGA2, SLC35C1, HEXB, SH3GL1, POR, MACO1, LRR1, RALA, DOHH, TRIT1, ABCB1, TVP23B, TCF25, ETF1, GFPT1, ALG1, HERC3, MPC2, CAT, DNAJC19, SRP68, AP2M1, EIF2B5, CUL3, PHKB, SLC46A3, DNASE2, CLP1, ESRRA, AP3D1, PMM1, OXA1L, PSMD2, ANKRD49, MPO, DGAT1, MDN1, GSTM4, CAB39, RPL3, MTERF3, PRODH, CRKL, EGFR, PACSIN3, SMC3, RHOT2, NUP85, MRRF, ZYG11B, ATP6V0B, B3GAT3, ABCD3, KIF1B, ARNT2, CORO6, HAGH, CHML, FAH, LIPA, PDCD5, PPP2CA, PPP1CB, ABCB10, QARS1, AP3M1, POLR3C, DVL1, LRIG3, RMND5A, PDCL, SPRYD7, RPS6KL1, DAP3, TMEM9B, GALK2, SAT1, HSPB6, NPRL2, UGT3A1, PSMB2, ARIH2, HGS, IFT57, NOLC1, ILK, DENR, THOC7, SUPT5H, FPGS, ARPC5, EMG1, ECSIT, PGRMC1, FAR2, TWF2, PPP2R1B, CADPS2, GLDC, MFN2, CUL4A, TBL3, GTPBP2, TIMM8A, UNC45B, VPS25, MRPS22, H2AZ2, IKZF3, PPP2R5A, RWDD1, SEC63, DHPS, PDS5B, TM7SF2, SULT1A2, TM9SF2, EIF2D, TUBG2, MAN2A2, CCT7, MRPS18C, NECAP2, GMPPA, CYBRD1, PEX14, MYL6B, GOLGA7, TMEM129, PAN2, CASC3, NUP133, HID1, NCAPD2, SNRPN, XRN2, GALNT16, DAGLA, BCAT1, RPL37A, SEC62, GLOD4, PTGES2, PSPH, TMEM47, MYO6, KLC2, NMD3, DDX1, UQCRQ, TSPAN14, FLII, CANT1, ERP44, GBA1, MLXIPL, PDIA6, ATP5PO, CELSR3, UGCG, DMXL2, UGGT2, PIGB, SSR1, TMED4, UNC119, SF3B2, NUP155, PAF1, TMEM222, PPIH, SNRPD2, OSBPL5, CSPG4, PTPN23, NAGLU, DONSON, PITPNC1, DHX15, ALYREF, EDEM3, BCO2, SND1, WDR36, ARHGEF10L, CYB5A, OSBPL2, PRPF40B, NPEPPS, CCT6A, MRPS33, ELOVL3, CDKAL1, NDUFB5, BCKDHA, IFT122, POLR1B, GAR1, CDIPT, SUPT4H1, ATP1B1, CC2D1B, SLC35B3, CDK5, TTC7A, D2HGDH, SYVN1, MED6, CSTF2, IDH1, RBM17, UBE2V1, SPARC, EIF3F, RGS6, MAU2, RBM10, TIMM17B, GALE, MFSD6, GTF3C5, ATP9A, SPTLC2, PLOD2, XYLB, TMOD1, ARCN1, ATP6AP2, MEMO1, AGPAT2, TMEM38A, ARIH1, ADAM17, GRIN1, STT3B, PHB2, FKBP4, B4GALT7, MPP1, LRP1, RPL27, FICD, ISCU, TMEM216, DMWD, GHITM, CWC15, UBR5, RAPSN, MYH6, SNX2, GBF1, MGAT1, GRK3, EXOSC2, UQCRB, TM2D2, TPP2, IMPA2, CTSK, ACO1, DDR2, VBP1, UPF3B, ERCC1, ACER2, TRNT1, MRPL15, TAX1BP3, MOB3A, CRYL1, MAPK11, PPTC7, PCYT2, RTCB, STAM2, COG2, EIF2AK4, MCRS1, CTDSP1, TIMELESS, EIF3C, WIPI2, TXN2, APLP2, OGT, TMEM115, PIGK, BUD31, PRKCB, PTPN3, TFB1M, QPCT, SLC52A2, PDHB, SCNN1A, APH1B, CHRM3, KCTD10, SLC25A51, SNX17, MED23, RGL1, CDC34, TM9SF4, SLC25A18, COX5B, CYB5R1, ECHDC3, SULF2, SET, GNPDA2, TRIO, ATG7, MSH6, TXN, PSMC6, VPS37B, PRDX4, SLC35H1, UBA2, GNG2, RBBP4, SLC5A6, MTHFD1L, ACOX2, AKIRIN1, RPL8, PPP2R2B, DHX8, LRRC15, HS3ST3A1, GLTP, COPE, EFL1, SGPL1, COL15A1, UPF1, PA2G4, CHEK2, MRPS12, HMGCS1, USO1, HIKESHI, MICOS10, SLC8A3, SLC28A1, SLC31A1, NXF1, CIRBP, ACOT9, GRINA, ABCG1, CHL1, HSPA2, CYTH3, SLC39A8, GBE1, MRPS35, NDUFS8, TNIK, SDHA, CGNL1, RSU1, ATP8B4, BMP1, PDK2, TMEM161A, HSD17B12, TOP3B, MTIF2, PSMB5, CDC42BPB, MED7, ATG101, H3-3B, HNRNPDL, POLR2I, EEF2, RAB5IF, PLK1, DYNC1I2, TMEM87A, RPL18, DDX56, HADHA, NEK8, SLC7A5, DTNA, HARS1, LIPE, PRKCSH, COPZ2, SRPK3, LDAH, ZDHHC6, MECOM, SYF2, PROM1, NLN, HINT1, DDX42, USP7, TBXAS1, DARS1, SLC20A2, ELAC2, DBT, PRKD1, GRIN2C, FAHD1, NOC2L, SUPT16H, CUL1, SAR1B, DTWD1, EPS8, CDS2, RBM25, SDHB, DCTN1, SCP2, PSMB1, ATP5F1A, MOGS, PTPRE, FRYL, VPS39, APRT, ISCA1, CLPP, NAA35, CBX5, CLASRP, SLC25A29, MOCS1, ATP2B4, MAPK10, PGM2L1, CHRNA1, EXOC4, STX5, YWHAZ, POFUT1, PNKP, SEC23B, TSR1, LEPROT, PMPCA, RAB7A, RPL17, GTPBP6, ITGA5, ZNF598, UQCRC2, ITSN1, RAB3C, HINT3, MRPL43, TRRAP, MTARC1, PRMT7, MYCBP2, PSMA5, UPB1, VCL, CHMP3, QNG1, GTF2F1, DCAF1, DCTN5, RRP12, AARS1, RPRD1A, SLC25A20, PIGA, GLUD1, IVD, ABHD12, EIF2B2, YIPF1, RCVRN, KCNA7, AAMP, MRPS5, SEPTIN2, DNAJA4, ZNHIT1, WBP4, SLC12A2, NUP54, GET4, SF3B4, COG4, ARPC3, PAPSS2, DOCK7, PSMC3, STK38, METAP1, ADCY9, ATG3, NARF, EEF1AKMT1, SNTG2, GPSM2, CHP1, COQ6, XRN1, FTH1, DCXR, FAM50B, DYNLT3, COLGALT2, RPL12, AQP4, DNAJC13, EMC4, POLR2J, MLH1, RPS14, WASF3, YIF1A, OGDH, GRPEL1, RPL10L, VIPR1, SERINC3, NDUFB7, RPS20, GCLM, NSDHL, ATP7B, UBE2G1, NUDT21, BANF1, CHD2, BCKDHB, NDUFAF7, POLR2H, PAK1, SMARCD3, MAN2B1, PYGM, PEX19, CHKA, GSPT1, GBA2, COPB1, TUBA3E, VPS41, IMMT, ACTR2, COG1, PPM1A, SF3A3, PDCD6IP, FBXL2, RBKS, ETNK2, AP1S2, UGP2, IPO5, EIF3I, SEPTIN11, ERCC4, UBXN1, SLC37A1, HACD2, FUT4, ATOX1, MRPL58, ACTN2, WARS1, HDHD2, TRMT10A, CD2BP2, DDB1, SPON1, RPL28, TLN1, PIGC, CYP2J2, TPBG, PHB1, GOLGA2, GLRX, KLHL20, RAB43, RILPL1, MRPL20, HSD17B13, PDCD10, FBP2, SEL1L, GPATCH1, DPH2, POLR3A, UBE2N, IDE, INSR, ZC3H14, TMLHE, TENM1, TNPO2, DTD1, SUCLG1, PANK1, DLG4, IARS1, MAGEL2, PLA2G6, NDUFS4, MCM4, VPS18, EIF4E2, RRAGD, SAFB2, RHOC, SMC2, PLAA, SPOUT1, CTNNAL1, RYR1, UGDH, FARSB, DERL2, EIF3G, CMPK1, NDUFS2, FEZ1, HDAC11, PPCS, GPD1L, RPS10, PC, ADCY4, MYO7A, STARD3, ADK, SNRPG, RPF2, WDR83, SLC35B4, POLDIP2, RUVBL2, FARSA, RPS3, GSTZ1, RNASEK, PELI2, ODC1, PIGS, PGK1, COPG1, RPA2, GOT2, PLCB4, CNOT7, FAM184A, COG6, CPSF1, POLD1, KCNMA1, CERK, TARDBP, CS, DDX5, MMP15, TMTC4, TMEM94, CIB1, BMS1, BBOX1, ABHD17C, PLBD2, PSMD4, CTSB, LRRC20, XPR1, INPP5B, PSMD14, ARPC2, TMEM33, CDK11A, SDF2, EIF3K, PPIE, PPM1M, CDO1, RPS21, ZFAND5, LMAN2, GCSH, ARL3, ANKS1A, PSENEN, MNAT1, TBC1D9, JMJD6, TDP1, MCAT, SYNJ1, MAPK8IP3, WDR45B, ACADVL, SREBF1, MTAP, COL4A2, HADHB, TNNT1, ABI1, PRELID1, UBR3, CDC20, UBE2G2, WDR55, MRPL11, SLC18A1, MRPL2, HSPA9, LSM3, PBX4, RBX1, NUCB2, SUOX, MAP2K2, PSMC5, ERLEC1, PSMD7, ARRB1, NMT2, KCNN2, OLA1, PIWIL4, CAMK1, ALDH3A2, GRK5, PHYKPL, KDM1A, SLC30A2, NUDT9, HDAC6, NPC2, CPM, PDCD2, SNRPD3, TBC1D20, RNF121, ETFB, RASL11A, MTMR2, TUSC3, SUCLG2, ACACB, DNAJC21, CERS6, TRAM2, FAM86B1, NCBP2, CEPT1, EXOC7, DPYSL2, TOMM40, RAF1, SLC30A9, UBQLN4, MTHFS, KCTD12, METTL13, RRM2B, SLC35F6, ISCA2, SLC25A23, BRIX1, PI4K2B, DCUN1D2, CDC27, ENAH, CLCN7, DCAF11, PRPSAP1, FMO1, PSIP1, NRAS, ZC3H4, RPL30, AP3B1, NDUFS1, CUTC, DIS3, SIRT4, PNO1, HABP4, OTUB1, IMP4, BRK1, PHPT1, POLR2G, WDR5B, RPL26L1, NAA20, WNT5A, CKS1B, NOA1, SLC12A4, GRTP1, COX4I2, GALNTL6, PRDX6, GSTO1, TMX2, SRM, ANXA5, TTC4, ABCD1, EEF1G, ATL3, MTG2, RHEB, ME1, MRPL38, CYFIP1, DDO, CNOT1, PLD2, PGPEP1L, TTC19, BTBD1, TAOK2, HCCS, PKD2, LRRC58, GOLPH3, KSR1, CANX, TYMS, KIFAP3, RPS11, NEDD8, PGS1, NPC1, POLR3H, ALKBH4, EPS15L1, SPO11, ARGLU1, ACADSB, DOCK11, MANBA, COMMD4, GPR180, FHL3, NDUFB8, ATP1A2, SLC16A10, IFT172, AIG1, LHCGR, PPFIBP2, AURKA, MEGF10, BBS9, SEPSECS, ECHDC1, FERMT2, ATP5F1D, LSM1, SYNE2, L2HGDH, TKT, POLR2B, TPR, LMNA, CRAT, POLE2, ITGB1, LDHA, HERPUD2, MAN1B1, EIF6, NDUFV2, OSBPL9, EARS2, NCAM2, ARFGEF1, TINAGL1, LCAT, IFRD2, TPM3, MRPS25, ADD3, DUS3L, TMX1, PGD, RAB5C, IMPDH1, ATP6V0E1, RBL1, SLC35B1, EIF3L, ACSL4, MCM10, UTP25, ACTB, GLG1, THOC2, PEBP1, MYL9, ACTR6, LYPLA1, STAG2, U2AF1, PKM, PRKRIP1, DGAT2, RFK, GOT1, AK1, SEH1L, SLC1A3, ATXN2, GNAQ, GLIPR2, PHKG1, ABCE1, PYCR2, GIPC1, GALM, MRPS9, NDST2, KRR1, STRN, KLHDC3, CLTA, MPI, MFSD8, KATNAL1, GTF2B, ZW10, COPS4, U2SURP, HECTD1, MRPL24, RPL39L, VPS35, GPN2, SNAP29, PRP4K, CTPS2, UQCC1, OXCT1, ROMO1, ARF3, AQR, AGXT, SRSF6, CLPTM1, PRELID3A, UAP1L1, MLST8, UQCRH, LIMS2, DNM3, NOP14, NEURL1, AMY2B, BCAP31, LIN7B, SHOC2, SLC25A3, VWA8, SESN1, SGCG, SNRPA, DENND4C, RPS19, DPYD, REEP6, SMYD1, ATP13A2, MAPKAPK3, FBXO11, RDH5, CASP2, POLR2C, RPL34, NUP98, CHIC2, SNTB2, FTSJ3, CNOT6L, EXOSC5, CDK5RAP3, SSBP2, ZMPSTE24, UPP1, G3BP2, RAB27A, SDF4, NR2C2, DOP1B, CDK9, PPP4R3B, STRADA, NOP16, RALBP1, MRPL22, ZRANB2, MRPL1, CYP4F12, SCARB1, RHBDL3, EEF1B2, CHD4, TMEM41B, ARPC1A, PRCP, COQ3, IGBP1, SEC22B, GDI1, PEDS1, DBI, SNRNP27, TBL1X, CWF19L1, VPS29, RNF7, AIFM1, TARS3, TMED3, FCHO1, ADSS1, PSMD1, KIF21B, TIA1, ABCC3, CRNKL1, MTCH1, PACRG, CLTCL1, RPS5, NT5C2, SRP14, P4HA2, ATG2B, SLC19A3, CPSF2, MTFP1, PUDP, RNF40, ROGDI, DYNLRB2, SMOX, PPP1CA, ITPR1, CAMSAP2, SEC24B, SRP9, TOR1B, GPT2, PRMT1, ELP3, SEC14L5, CEP104, DIPK1C, DTYMK, UBE2B, MLEC, NOCT, CDA, PRC1, ZNF706, ING1, NKAP, GPX3, ABT1, ORC5, CNBP, PLD3, PDSS1, DPH5, GSS, VPS72, PLRG1, ALDH1L1, HUWE1, NGLY1, ARRDC2, XPNPEP1, GPATCH4, PDXP, TBC1D10A, TTC1, PUM3, BPNT1, VPS33B, RPS4X, HSP90B1, BIN1, SLC22A15, PFDN1, PSMA1, FIG4, MYO5C, PREB, NCKAP1L, SDHC, RPL4, ERAL1, MRAS, ABCF2, GNB1, MRPS21, CELF2, EIF4A2, HNRNPA1, ATP8A1, WDR12, OPLAH, SLC6A11, NUDC, POLR3GL, GPHN, KYAT3, TPI1, CA3, RCN1, UXT, EPN1, METTL9, ALDH18A1, GMCL1, ELMO1, KCTD5, DHFR2, PEX2, CCNH, TMCO1, HSP90AB1, PGLS, ECI2, TRAP1, BTF3L4, CDC42, CLPX, MRPL4, MCCC1, MTO1, IK, EIF3A, UBE2I, DLST, LONP1, WLS, TRAPPC5, TCEA3, RPL13, TMEM135, DCPS, SHKBP1, ST7, SEMA3A, DDX46, ARFGAP2, DHRS7B, RHOG, TSPO, RABL3, RAC3, RASA2, RUFY1, PNP, SCPEP1, PHAF1, PGA5, SLCO5A1, PSMD11, PTPA, CHCHD2, NIT1, RPS2, ZBED1, FAM91A1, MTX2, RAB4B, CNPY3, GCLC, COQ7, NT5C3A, SMARCA1, CDC50A, INPP4A, B3GALT6, NTM, DYNLL1, CROCC, RFC3, PPP3CC, BOP1, GNB5, GCH1, SLC6A9, SLC7A2, STUB1, PDE8B, CLN3, CHMP6, PPIG, LIAS, VCP, CCNL1, TUFM, UBE2D4, WDR82, LMBR1, MED8, RAPGEF6, NDRG1, DUSP12, ESYT1, PPM1G, NPR2, UBL5, TBC1D13, AHSA1, BPNT2, TTC8, RPLP0, ENO3, BYSL, RYK, CACNA1S, GANC, HUS1B, RPL35A, RPL36AL, PRMT5, ACP2, SLC50A1, ANKRD13A, DIMT1, SMARCAD1, ATP2C1, GPAA1, KDELR3, U2AF2, PFKM, ATP2A1, RER1, TRPV2, DDX41, AFG3L2, MRPL18, UQCRFS1, ATG5, RNPS1, CROT, PMS2, PDHA1, NUP43, STK39, GPC3, PLXNA3, UBC, CUL2, ACE2, DRC4, GTPBP3, GRIK2, SPTAN1, BECN1, ECH1, DNAJB6, TXNRD1, PSMB6, RAN, ATP5PB, CLEC16A, TMEM185A, TRA2A, GNAI2, SYNGR1, DPAGT1, NCK1, COPB2, TPT1, NCSTN, DOCK1, KIF17, PPIAL4A, RPS3A, RPL38, DCAKD, SLC26A6, SLC25A42, CHAD, TSSK1B, FBXO32, TMEM184B, ZGPAT, YPEL5, SMAD2, COPA, CHMP4A, USP46, NXT1, SMC1A, NOL6, C1QBP, HOOK2, LPIN1, FAIM, DBNL, RPL11, PABPC1, ASNSD1, ATP6V1A, HMGCL, GOLT1B, FKBP1A, SMIM14, ISYNA1, DICER1, NOSIP, TRMT112, GYS1, ARHGDIA, CDK14, VPS54, MMD, ZDHHC16, COX15, DCTN2, EMC9, UBE2W, IRAK3, SLC9B2, CAMK2A, ATP6V1D, CHPF2, AIP, HSD17B10, ALDH7A1, CFL2, MITD1, LGALS8, TPK1, MPP3, ACTL6A, CHRND, GTF2F2, PRKACA, MRPL10, SGTA, ATPAF2, MRPL40, BPHL, ACTR3B, CLASP2, USP13, UTP18, GFM1, ATP13A1, DDOST, AP1M1, RSL24D1, TECR, NGDN, DDX39A, OAT, TMEM147, GLYCTK, VPS45, NIP7, TMEM53, RPS12, NAXD, RRAGA, XAB2, APMAP, RFC2, UCKL1, MRPL9, G6PD, CUBN, CYRIB, SPG7, PRPS2, SRRT, FMNL3, CACNA1B, SEC24D, TIMM44, SLC25A4, RIC8A, RAP1B, STXBP1, ATG12, RNGTT, BLCAP, CTSD, MDH2, SLC11A1, SRSF3, GSK3B, SLC75A1, ISOC2, ADRA2A, GRB2, HSPA5, DEGS1, EXOSC1, SNX6, RPLP1, FAM76B, GLCE, KPNB1, PUS1, AGL, ZNF277, IMP3, RPS16, CHMP1B, FIP1L1, RARS2, FEN1, MRPS2, TRAPPC2, ERO1A, SAE1, BUB3, CNDP2, PARVA, TCP11L1, RPS29, PDE6D, CHI3L2, ETFA, SLC35A2, YPEL1, COPS5, PIK3R4, RBP7, PNPO, ARID1A, ITFG1, SUCLA2, AGO3, COL9A2, ITPA, A2M, PRPF38A, MORF4L2, TRIP10, MSN, SRR, TSLIG3C, TMA7, PLPP3, SAMM50, KCNJ2, CCT3, RAB11A, ADIPOR2, TRAF5, RACK1, REEP1, FAM20B, MRPL16, CPT2, NVL, SCYL1, AASS, ACOX3, GMPPB, KIF2A, NDUFAF5, MRPS16, VAC14, FYN, PIGO, ATP5F1B, ZBTB16, MAPK3, VIPAS39, SLC25A12, ENDOG, SLC25A10, NDUFV1, CLIC5, SDAD1, POP4, MYL5, SF3B3, SLC23A2, HIBADH, PIK3CD, TXNDC17, CCNC, GABRE, ENDOU, HLTF, CDK19, DYM, MCM5, HNRNPLL, HIP1, PFDN5, ELAVL1, NUP93, ATP6V0A1, CCDC12, CAD, MCM6, SMPDL3A, AKT1, MRTO4, PSAT1, UBE2K, RPL24, TRAPPC3, GNAS, RPSA, RO60, DNAJC8, TLR4, PARD6G, RCC1L, ROR1, PRKAR1A, ACBD3, HHATL, RAE1, PSMC1, UTP11, TMED1, JTB, FTSJ1, MDH1, LAMB2, SERPINB8, MAPK7, UCHL1, RPS27A, NUDT19, PPP1R7, MOSPD2, SUPV3L1, TRAPPC10, CPSF7, PHKA1, MPHOSPH10, SLC44A2, IDH3B, PDE1B, NTMT1, TRIP13, ELP2, DERA, WDR46, QSOX2, AMACR, RABGEF1, LDLR, DCTN6, WDR83OS, PLCG2, PSMD13, SSB, RMC1, MAP3K6, BLTP2, PRAM1, NDUFA13, DRAM2, MRPS26, SLC39A1, RPS15, IDI2, MED17, VTA1, NPSR1, PLSCR4, NIPA2, LCMT1, GUK1, NPRL3, ADAMTS2, OGA, MTX1, SH3GLB1, TSG101, GUSB, TOM1, TEAD4, ALDH2, DNAJC17, CPT1B, OPRL1, ZDHHC3, ITGA7, JUP, GPS1, EFR3B, CLUH, RCL1, SF3A2, MRI1, RAPGEF3, PRAF2, NAPB, STOML2, SLC39A9, HSPA4, UBR1, RDH14, PITHD1, EXOSC9, PEX13, SNRPC, DNAJB14, GALNT3, SNAP91, MEIS1, CALR, ACAT1, UNC50, QTRT2, NDUFS7, DLD, CETN2, FASN, SLC35D2, DNAJB11, RCN2, CSNK1G3, POLE, HDC, LAMA1, SCAP, RAB6B, CTH, VDAC1, ATP6V1B2, SLC17A7, SEC61A1, TUBB2A, ASH2L, DYNC1LI2, DNAJC11, POLG, RPL13A, PEX5, PCK2, SMU1, SLIRP, INPP5K, DENND5A, RAB8A, MAP4K2, GEMIN2, GPCPD1, R3HCC1, PAICS, ACADM, RCAN2, TMEM50A, KRTAP19-6, NKTR, CYCS, ATE1, MME, BKGD, KIF13B, TMEM120B, ETFDH, SLC71A1, AP1B1, FHOD3, MBOAT1, NUP210, THOC1, ADH5, IFT70A, EXOC1, EEFSEC, RARS1, POLR1C, AKR1B1, PPT1, PEPD, SCFD1, GPAT3, SSR2, DENND6B, ACTR10, ARF4, SLC25A15, EIF4A3, VMP1, EIF3H, RABGGTB, CKMT2, ATP5F1C, EPHX1, EXOSC7, SLC12A9, TOMM20, AUH, CAPZA2, ANPEP, GRM2, CTNNA1, GLA, MAP2K3, GPHRB, VRK1, CTU1, ALG13, SLIT3, SOS1, COA6, EIF2AK3, NLK, FIS1, MTPN, SPTLC1, GLIPR1, B3GALNT1, GNA12, PSMB7, LSM7, ADRM1, GALNT13, ACSM5, SSR4, NUP50, AAR2, RAB21, WRAP53, TOP1MT, XRCC6, CIAO2B, PSMD9, ATPSCKMT, CNIH1, SNX33, CYC1, DGKA, OSBP2, USE1, BCAS3, CNTN3, CCDC47, MYO1D, FH, EXOC6, RGS19, CPB1, PARK7, RAD23A, CLCN1, KCNC4, MLX, EDF1, RTF2, HNRNPH2, ATG4A, CDK2, TMEM39B, TM9SF3, RPE, CAPN3, SPTBN1, ALDOA, MED10, FLNC, STK10, SLC33A1, EIF1, MCM2, NR2F1, ZFR, IFT140, RAB10, PSMD6, PACS2, SELENBP1, CCT2, SHMT1, SKP1, ARL5B, KARS1, ACHE, TALDO1, MOCOS, ARHGAP1, RPS6KA3, DRG1, LAMC1, ABCB7, SLC13A3, CRELD2, ABCA1, FZD4, FAP, RPS17, ARHGAP35, AK4, NEDD4, POP5, VPS26B, FLVCR1, TMED2, NBEA, ARHGAP26, MAT2A, CNN2, MRM2, PPFIA1, ASRGL1, CSNK2A1, SLC2A5, THUMPD1, NMNAT3, DDX10, RPS6, VPS35L, JKAMP, PITPNM1, NDUFA8, SPSB1, CLCN4, ANKMY2, RPS15A, MRPL14, CHMP5, WDFY2, CALM3, ATRN, RRS1, PCMT1, PSMD3, BPTF, PUS7L, C1GALT1C1, STOM, PKN3, ACSL5, EIF2B1, DDX54, C9orf78, EEF1A2, PLXDC2, CPTP, EIF3E, PSMC2, UTRN, MPC1, TIMP4, REXO2, ECPAS, MYH10, ADSL, NID1, PTCH1, SETD3, GSN, FAXDC2, STIP1, SCAMP1, NDUFA12, SLC25A11, DPP9, EHD4, DDX18, ADAM19, PGM1, AMD1, CYB5R4, PTPN6, EOGT, ELN, ABHD3, DNM1L, GNL3, SCD, BRD9, ABHD4, SLC25A39, MAN1C1, RPL21, HDAC1, RPL10A, ARFIP1, HACL1, SRPRA, SLC25A36, ACO2, ATAD3B, SLC8B1, PURA, DDX47, SMARCA4, PTS, FUBP3, NAP1L2, SLC29A2, ERGIC3, SPCS3, TSPAN6, CNTNAP3, WDR48, CAND2, ACTR1B, HS2ST1, DNAJB5, HS6ST1, SNRPD1, SBF2, TRIM2
Column: pcbi.1007162.s015.xlsx-Dietary_restriction-human_gene_name
Caption: gene quadruplets in skeletal muscle, 2800 in hippocampus, and 1971 in caloric restriction experiments (**S4 Table**)  List of orthologous genes from integrative analysis.This table contains 3 sheets, corresponding to muscle, hippocampus and dietary restriction experiments that were integrated based on orthologous groups. The columns represent name of orthogroups, combined p-values across species from Fisher’s combined probability test, original p-values from differential expression analysis per species and annotations of genes. The rows contain genes that are representative per orthologous group for each species.(XLSX)  Click here for additional data file

Paper: PMC6634426
